Paper: PMC5732927
Gene lists read by software from the paper's tables and supplementary files (Rummagene). Names were converted to human gene symbols, whatever the organism studied; row order is not kept.

Column: fendo-08-00345.nxml--Official_symbol
Caption: revealed that miR-330-3p targets two components of beta-cell function and proliferation machinery: E2F1 and CDC**4**  MicroRNA miR-330-3p validated and predicted target genesE2F1Involved in insulin secretion (36)CDC42AGTR2TFEBEIF4EBP2IRS-4
Genes (6): AGTR2, CDC42, E2F1, EIF4EBP2, IRS4, TFEB
